Paper: PMC3610699
Gene lists read by software from the paper's tables and supplementary files (Rummagene). Names were converted to human gene symbols, whatever the organism studied; row order is not kept.

Column: pone.0060165.pdf-1-Name
Genes (7): COL1A1, KLF11, COL1A2, COL3A1, MMP10, GAPDH, MMP3
